Paper: PMC10238551
Source: Rummagene, which extracts columns of genes from supplementary tables. Genes are given as human symbols even where the study used another organism, and not in the table's order.

Column: bctt-15-391.nxml--Name
Caption: The top ten hub genes in the PPI network were identified by connectivity degree (**Table 2**)  Top 10 Hub Genes Ranked by Degree MethodIGF2MMP1MSLNCXCL10WT1ITGALPLD1MMETWIST1FOXA2
Genes (10): CXCL10 FOXA2 IGF2 ITGAL MME MMP1 MSLN PLD1 TWIST1 WT1

Column: bctt-15-391.pdf-1-Name
Genes (5): CXCL10 IGF2 MMP1 MSLN WT1

Column: bctt-15-391.pdf-2-Name
Genes (5): FOXA2 ITGAL MME PLD1 TWIST1
